Source: Rummagene, which extracts columns of genes from supplementary tables. Genes are given as human symbols even where the study used another organism, and not in the table's order.

Genes (6): ATP5PF, F2, F3, F5, F7, F8
Column: biomimetics-09-00428.nxml-Table_1-Biocomposite_Codes

Paper: PMC11275084
